Paper: PMC11700287
Source: Rummagene, which extracts columns of genes from supplementary tables. Genes are given as human symbols even where the study used another organism, and not in the table's order.

Column: mmc2.docx-2-Gene_Name
Genes (44): AGR2, AMIGO2, BMERB1, CCND2, CCNE1, CD44, CHST3, CPA4, CXCL1, CXCL2, CXCL3, EEF1A2, FOXA1, FOXC1, FUT1, GATA2, HLA-F, ICA1, ICAM1, IL32, IL6, KCNN4, KCTD3, NME3, NPDC1, NR2F1, PFKP, PTX3, RAB11FIP1, RAB26, SIN3B, SLC22A5, SPDEF, SRD5A1, TBC1D9, TFF1, TFF3, TGFA, TGM2, TLR8, TM7SF2, UBE2E3, UGCG, WARS1
